Gene lists read by software from the paper's tables and supplementary files (Rummagene). Names were converted to human gene symbols, whatever the organism studied; row order is not kept.

Genes (197): SCUBE1 RRBP1 MTAP DOCK9 TNS1 MMP24 FGD5 WIPI1 CELSR2 FHL3 ZNF335 MAFB BMP1 UNC13D JCAD PRKCE DHX38 ZNF827 CPLX4 NAT2 MAD2L1 BCAS3 BLTP3A CNNM2 ARVCF CDC123 EXOC3L2 HDAC9 COL4A1 ANGPTL4 KAT2A PTK7 FGF1 MAP9 GEM FLT1 TBX20 NGF LIPC LIPA VEGFA HNRNPUL1 PECAM1 TBX3 ANKRD55 ACVR2A KLF4 HMGCR MORF4L1 UMPS TSPAN14 ZHX3 TRIM5 MMP13 HHAT MICA ACER2 FN1 RSPH6A HNF1A FOXC1 FGF5 ITGA1 COL4A2 PRIM2 CFTR EIF2B2 ZPR1 GOSR2 CTAGE1 ATP2B1 ARHGEF26 PLCG2 BMAL1 ARHGAP42 ABHD2 SIPA1 ADAMTS7 FHL5 FDX1 SLC2A12 DAB2IP KCNK5 PHACTR1 LPL NBEAL1 LPA MIA3 MAGI3 C1S IL6R ARHGAP15 SRFBP1 CDH13 ST3GAL4 LNX1 MAP1S GUCY1A1 DNAH10 SAP130 PLG ELL HDGFL1 DMXL1 HHIPL1 PID1 TENT5A TMEM41B SPECC1L IGF2BP1 LAMB2 FGD6 CCM2 NME7 CFDP1 SCARB1 PREX1 SLC18A1 MYH11 FNDC3B ITIH4 FBN2 WT1 ARHGAP26 PCSK9 B9D2 ANKRD13B GIGYF2 CFAP161 TCF21 DOCK5 C5 SREBF1 LDLR RASGEF1B CENPW PPP2R3A ZNF652 ZC3HC1 N4BP2L2 REST RAC1 SMAD7 KDF1 MYO9B TRIB1 R3HCC1L VPS11 RGL3 STN1 ZEB2 SKI MRAS SWAP70 FER ARHGEF12 CMIP MAP3K1 ZNF831 SLC22A2 CABIN1 OSM MC4R FES SMAD3 MACC1 PARP12 CXCL12 PLPP3 APOE SMG6 ABO OTUD7B PLEKHG1 CETP CAVIN1 SERPINA1 PLCE1 COG5 ABCG8 HTRA1 NCOA6 APOB BSND ATXN2 FIGN SLC22A1 MAD1L1 TGFB1 NOS3 MCL1 LIPG PALLD SHROOM3 EDNRA PRDM16 SERPINH1
Column: mmc1.docx-2-Nearest_gene

Paper: PMC12804104
